Paper: PMC7907354
Source: Rummagene, which extracts columns of genes from supplementary tables. Genes are given as human symbols even where the study used another organism, and not in the table's order.

Column: 41598_2021_Article_83849.nxml--Irrigants
Caption: root dentin according to the treatment group in different protocols are shown in Table **2**  Mean (X) and standard deviation (SD) values of Vickers hardness number (VHN), amide III/phosphate and carbonate/phosphate bands of dentin surface before (initial—I) and after immersion in the irrigation solutions (G1–G11) as indicated in protocols A–G which are detailed in Table 1VHN Med (min–max)G1G2G3G4G5G6G7G8G9G10G11
Genes (7): BAG6 C6orf47 CLIC1 GPANK1 MSH5 PRB3 WHR1
